Paper: PMC8736329
Source: Rummagene, which extracts columns of genes from supplementary tables. Genes are given as human symbols even where the study used another organism, and not in the table's order.

Column: 10668_2021_1997_MOESM1_ESM.docx-0-Unnamed_0; 10668_2021_1997_MOESM1_ESM.docx-2-Unnamed_1
Caption: Supplementary file1 (DOCX 16 KB)
Genes (6): C3, C5, C6, C2, C4A, C7
